Gene lists read by software from the paper's tables and supplementary files (Rummagene). Names were converted to human gene symbols, whatever the organism studied; row order is not kept.

Genes (15): MPDZ IL10 YAP1 NOTCH1 IL2 CCN1 APOE PMP22 CCL2 TRPA1 ATF3 MBP MPZ ATF4 NCMAP
Column: 41467_2024_55118_MOESM13_ESM.xlsx-Figure_7-Unnamed_2; 41467_2024_55118_MOESM13_ESM.xlsx-Figure_7-Unnamed_7; 41467_2024_55118_MOESM13_ESM.xlsx-Figure_7-Unnamed_12; 41467_2024_55118_MOESM13_ESM.xlsx-Figure_7-Unnamed_17

Paper: PMC11695937
